Gene lists read by software from the paper's tables and supplementary files (Rummagene). Names were converted to human gene symbols, whatever the organism studied; row order is not kept.

Genes (23): DZIP3, RNFT1, HECW2, SHPRH, UBE2C, MUL1, UBR2, RNF26, TRIM7, UNKL, HERC4, MDM2, MSL2, G2E3, UBR1, RNF41, ZFP91, TRAIP, RFWD3, RNF34, UHRF1, RNF6, UBR3
Column: DataSheet_1.xlsx-Table_S3-Table_S3_The_E3_gene_list_that_are_significantly_associated_with_aging
Caption: the UniProt database (https://www.uniprot.org) with “E3 ubiquitin-protein ligase” as a key word (Figure 1, **Table S1**)  Click here for additional data file

Genes (38): HACE1, MYLIP, PELI1, UHRF1, UBE2C, G2E3, TRIM4, UBR3, UBR2, SYVN1, WWP1, PPIL2, MDM2, RNF34, ZFP91, RNFT1, HECW2, RNF6, MSL2, TRIM2, RNF41, UBR1, MGRN1, DZIP3, RNF13, TRAIP, RFWD3, HUWE1, SHPRH, HERC4, RNF26, E4F1, RING1, RNF14, SIAH2, XIAP, HERC3, TRAF7
Column: DataSheet_1.xlsx-Table_S4-Table_S4_The_E3_gene_list_that_are_associated_with_different_immune_cell_proportions
Caption: the UniProt database (https://www.uniprot.org) with “E3 ubiquitin-protein ligase” as a key word (Figure 1, **Table S1**)  Click here for additional data file

Paper: PMC7729090
